Paper: PMC7587755
Source: Rummagene, which extracts columns of genes from supplementary tables. Genes are given as human symbols even where the study used another organism, and not in the table's order.

Column: main.nxml--Gene
Caption: by melt curve analysis. The primer sequences used for real-time PCR are listed in **Table 3**  Primers used in real-time quantitative PCRPEPT1GLUT2GLUT5MUC2SLC5A11/SMIT2SLC5A3/SMIT1SLC2A13/HMITALPIGAPDH
Genes (6): SLC2A5 GAPDH SLC15A1 ALPI MUC2 SLC2A2
